Paper: PMC11882200
Source: Rummagene, which extracts columns of genes from supplementary tables. Genes are given as human symbols even where the study used another organism, and not in the table's order.

Column: 50-2-E85.nxml-Table_2-Gene
Genes (10): PTPRN2 NAGPA SNN GMDS PXYLP1 QTGAL SLC22A3 MKX MGAT5B NXF1
